Paper: PMC5977177
Source: Rummagene, which extracts columns of genes from supplementary tables. Genes are given as human symbols even where the study used another organism, and not in the table's order.

Column: genes-09-00237.nxml--Gene
Caption: diseases helps us to find novel anti-asthma drugs, based on genetics. As shown in **Table 2**  Correspondence between target pathogenesis and drug mode of action for approved asthma-therapeutic drugGRCYSLTR1HRH1IL-5ADRB2
Genes (82): ALOX5, HLA-DRB1, NOS1, IL5, GPX5, CSF2, SMAD3, TSLP, IFNG, NAT2, ZNF652, FLG, NOD1, TBXA2R, IL33R, TLR6, CCL11, NDFIP1, ITGB3, IL4, SERPINH1, TLR2, MICB, CRHR1, ADAM33, HLA-DQA1, CCL5, SERPINB4, SRP9, STAT6, GSTP1, TPD52, CYSLTR1, HLA-DQB1, TLR9, IL1B, IL4R, IL12RB1, IL12B, IL6, LTC4S, RANBP6, HLA-DPB1, IL33, SCGB1A1, IL5RA, IL6R, TLR10, PTGDR, GSTT1, ERBB2, TLR4, LTA, IL13, ACE, SPINK5, SLC25A46, MS4A2, CHI3L1, BACH2, IL10, ADRB2, RORA, CLEC16A, AREG, TGFB1, GATA3, CYSLTR2, GSTM1, ORMDL3, IL18R1, VDR, SERPINE1, NPSR1, PLAU, MIF, EMSY, HRH1, DPP10, TNF, CMA1, CD14
